Paper: PMC7945596
Gene lists read by software from the paper's tables and supplementary files (Rummagene). Names were converted to human gene symbols, whatever the organism studied; row order is not kept.

Column: 13337_2021_Article_665.nxml--Identified_host_proteins
Caption: cellular functions and the associated pathways of the identified interactors of DENV, CHIKV, and SARS-CoV-**2**  The functions and pathways linked with the identified host proteinsITGB1RHOANUP214NUP62PABPC1RBX1HDAC2TLE1MARK3ARF6UPF1RALACEP250F2RL1SRP19NUP98SLC9A3R1
Genes (17): NUP98 PABPC1 UPF1 NHERF1 RHOA SRP19 NUP214 F2RL1 RBX1 NUP62 RALA CEP250 MARK3 ARF6 HDAC2 TLE1 ITGB1
